Source: Rummagene, which extracts columns of genes from supplementary tables. Genes are given as human symbols even where the study used another organism, and not in the table's order.

Genes (8): ATF4 ATF6 DDIT3 EIF2AK3 ERBB2 ERN1 GAPDH HSPA5
Column: v1.xml-Table_1-Gene

Paper: PMC13749683
